Paper: PMC10264276
Source: Rummagene, which extracts columns of genes from supplementary tables. Genes are given as human symbols even where the study used another organism, and not in the table's order.

Column: 424_2023_Article_2809.nxml--Target_gene
Caption: Monocytes were seeded (70,000 per well / 24-well plate), stimulated with AqE of **3**  Primers used for analysis of human gene expression by real-time PCRPOLR2AAntisenseNRF2HMOX1NQO1NOX2ICAM1CCL2IL1BIL8TNF
Genes (9): HMOX1, ICAM1, NQO1, TNF, CCL2, IL1B, POLR2A, CXCL8, CYBB
